Paper: PMC10023616
Gene lists read by software from the paper's tables and supplementary files (Rummagene). Names were converted to human gene symbols, whatever the organism studied; row order is not kept.

Column: 11_2023_Article_1688.nxml--Gene_symbol
Caption: four samples from age- and sex-matched patients without sepsis were captured using LCM (Fig. **1**)  Differential circRNAs expression in purified intestinal epithelial cells between four abdominal sepsis and four non-sepsis patientsFAM13BFLNAEDIL3LARP4BNC2VAPAALG1KAT7TET3STAG1LCORDOCK7
Genes (12): ALG1, BNC2, DOCK7, EDIL3, FAM13B, FLNA, KAT7, LARP4, LCOR, STAG1, TET3, VAPA
